Paper: PMC11704194 (part 6 of 6)
Gene lists read by software from the paper's tables and supplementary files (Rummagene). Names were converted to human gene symbols, whatever the organism studied; row order is not kept.

Column: 41421_2024_742_MOESM2_ESM.xlsx-Supplenebtary_Table_2g-Transcripeome
Genes (7): CDKN2A, CDKN2B, DMRTA1, IFNE, KLHL9, MLLT3, MTAP

Column: 41421_2024_742_MOESM2_ESM.xlsx-Supplenebtary_Table_2g-Proteome
Genes (5): CDKN2A, CDKN2B, ELAVL2, HACD4, MTAP

Column: 41421_2024_742_MOESM2_ESM.xlsx-Supplenebtary_Table_2h-Transcripeome
Genes (6): CAMK4, EPB41L4A, NREP, SLC25A46, STARD4, WDR36

Column: 41421_2024_742_MOESM3_ESM.xlsx-Supplenebtary_Table_3a-Unnamed_10
Genes (1056): AAK1, ABCC3, ABL1, ABL2, ABLIM1, ABLIM2, ABLIM3, ACACA, ACAP2, ACBD3, ACBD4, ACIN1, ACSS2, ACTA2, ACTG1, ACTN4, ADAM17, ADAM9, ADAR, ADCY6, ADD1, ADD2, ADGRA2, ADGRG7, ADNP, AFAP1, AGFG1, AHCTF1, AHDC1, AHNAK, AHNAK2, AKAP11, AKAP12, AKAP13, AKAP7, AKAP8, AKR7A2, ALB, ALDOA, ALDOB, ALPI, AMFR, AMOTL2, ANAPC2, ANK1, ANK2, ANK3, ANKS4B, ANLN, ANXA13, ANXA2, ANXA4, AP1M2, AP3D1, APBB1IP, APBB2, APC, ARAP1, ARF3, ARFGAP1, ARFGEF3, ARHGAP1, ARHGAP18, ARHGAP21, ARHGAP25, ARHGAP35, ARHGAP39, ARHGAP9, ARHGEF11, ARHGEF12, ARHGEF17, ARHGEF2, ARHGEF28, ARHGEF35, ARHGEF6, ARID1A, ARID1B, ARMC10, ASAP2, ASCL2, ATAD2, ATM, ATP11B, ATP13A3, ATP2B1, ATP8B1, ATRIP, ATXN2L, AUTS2, BACC1, BAG3, BAIAP2, BAIAP2L1, BAIAP2L2, BCAS1, BCAS3, BCL11B, BCL6, BCL9L, BCLAF1, BICD2, BICDL2, BIN1, BIN2, BLOC1S4, BLTP1, BORCS6, BRD1, BUD13, C1orf116, C1orf198, C1orf226, C6orf132, CADPS, CALD1, CAMK2D, CAMK2G, CAMKK1, CAMKK2, CAMSAP1, CAMSAP2, CAMSAP3, CAP1, CAPN2, CARMIL1, CARMIL2, CASKIN2, CAST, CASZ1, CAVIN1, CAVIN2, CBFA2T2, CBLB, CBX8, CC2D1A, CCDC6, CCDC86, CCDC9B, CD163L1, CDC42BPA, CDC42EP1, CDHR2, CDK1, CDK10, CDK12, CDK13, CDK2, CEBPB, CEBPE, CENPA, CEP170, CEP170B, CEP350, CEP55, CGN, CHAMP1, CHD3, CHD7, CHD8, CHGA, CHGB, CHLSN, CHMP2A, CIC, CLASP1, CLCC1, CLDN12, CLDN3, CLEC16A, CLIP2, CMIP, CNKSR1, CNN1, CNOT12, COBL, COIL, COL17A1, COL1A1, COL1A2, COL3A1, COPA, CPSF7, CRACD, CRB3, CREB1, CRMP1, CRTC3, CRYBG2, CSPP1, CSRP1, CTNNB1, CTNND1, CTPS1, CTSG, CTTN, CTTNBP2NL, CYBRD1, CYFIP2, CYP3A4, DAAM2, DAB2IP, DAPK2, DAPK3, DBN1, DBNL, DBP, DCAF6, DCLK1, DCP1A, DDA1, DDB2, DDX10, DDX20, DDX51, DENND2B, DENND4A, DENND5B, DERL1, DES, DFFA, DGAT1, DHRS11, DHX29, DHX8, DIDO1, DKC1, DLG5, DMAP1, DMBT1, DMD, DMTN, DMXL1, DNAJC2, DNTTIP2, DOCK11, DOCK2, DOCK5, DOCK6, DOCK9, DOK3, DPYSL3, DSG2, DSP, DTD1, DTNA, DTX3L, DUSP7, DYRK1A, ECM2, EEF1A1, EEF1D, EEPD1, EFNB1, EI24, EIF2A, EIF2S3, EIF3A, EIF4B, EIF4EBP1, EIF4G2, ELAVL1, ELF1, ELK1, ELK3, EML1, EML3, ENTR1, EPB41, EPB41L1, EPB41L2, EPB41L3, EPHA2, EPN1, EPN3, EPPK1, EPS15, EPS8, EPS8L1, EPS8L2, EPS8L3, ERRFI1, ESPN, ESYT1, ESYT2, ETV6, EVI2B, EVL, EXOC4, EXOSC9, EXPH5, EZR, F11R, FABP1, FAM114A1, FAM117B, FAM53B, FAM53C, FAM76B, FARP1, FASN, FBN1, FBRSL1, FBXL2, FCHO2, FGD1, FGD4, FGD5, FHOD1, FILIP1L, FIP1L1, FKBP15, FLNA, FLNB, FLNC, FLVCR1, FMN1, FNBP1L, FNDC3B, FNIP1, FOSL2, FOXJ3, FOXK1, FOXP4, FOXQ1, FUBP3, FUNDC2, GAL, GAP43, GATA4, GATAD2A, GFI1, GFPT1, GIGYF1, GIGYF2, GIT1, GMIP, GNG10, GNG12, GOLGA3, GORASP1, GORASP2, GPALPP1, GPRC5A, GPRC5C, GPRIN3, GRAP2, GREM1, GSR, GSTA2, GTF2F1, GTF3C2, H1-2, H1-3, H1-4, H1-5, H2BC12, H4C11, HABP4, HARS2, HBA2, HBB, HDAC1, HDAC7, HELZ, HELZ2, HEPH, HIC1, HID1, HJURP, HMGA1, HMGXB4, HNF1A, HNF4A, HNF4G, HNRNPA1, HNRNPA2B1, HNRNPD, HNRNPK, HNRNPUL1, HNRNPUL2, HPS5, HS1BP3, HSF1, HSPA12B, HSPA1L, HSPB1, HSPB6, HSPB8, HSPD1, HTT, HUWE1, HYCC2, IARS1, ICE1, IGF2BP2, IKBKE, IL16, IMPDH2, INF2, INPP5D, INTS1, INTS3, IQGAP2, IRAG1, IRF2BP1, IRF2BP2, IRF3, IRS2, ITGB4, ITPKA, ITPKB, ITPR3, ITPRID2, IWS1, JCAD, JMY, JPH1, JUNB, JUP, KANK2, KANK3, KANK4, KANSL1, KAT2B, KAT7, KBTBD11, KCNJ13, KCTD12, KDM2B, KDM3A, KGD4, KIAA1217, KIAA1671, KIF1B, KIF23, KIFAP3, KLC2, KLC4, KLF3, KRI1, KRT14, KRT18, KRT19, KRT20, KRT3, KRT5, KTN1, L3MBTL3, LAD1, LARP1, LARP1B, LARP4, LARP4B, LAS1L, LATS2, LGALS1, LGALS4, LIG1, LILRB5, LIMA1, LIMD1, LIMK2, LIPE, LMNA, LMNB1, LMO7, LPIN2, LRBA, LRRFIP2, LRWD1, LTBP1, LUZP1, LYST, MACF1, MACROH2A1, MAL2, MAP1A, MAP1B, MAP1S, MAP2, MAP3K11, MAP3K20, MAP4, MAP7, MAP7D1, MAPK6, MAPKAP1, MAPT, MARCKS, MARCKSL1, MARK2, MARK3, MAST4, MBD1, MCM2, MCMBP, MDH1, MECOM, MEF2A, MEX3D, MFSD6, MGA, MICAL1, MICALL2, MIDEAS, MIEF1, MIGA2, MINK1, MIOS, MISP, MKI67, MLF2, MLN, MOCOS, MON1A, MPRIP, MPST, MPZL1, MRTFA, MSANTD3, MSH6, MSN, MTA1, MTA2, MTCL1, MTCL2, MTMR6, MTOR, MUC13, MVP, MYADM, MYBBP1A, MYCT1, MYH11, MYH9, MYL12B, MYL6, MYLK, MYO18A, MYO5A, MYO7B, MYO9B, MYOF, MYRF, NAB2, NADK, NAP1L1, NAPRT, NBEAL2, NBN, NCBP3, NCKAP5L, NCOA1, NCOA2, NCOA6, NCOR1, NDRG1, NDRG2, NEDD4L, NES, NEXN, NFATC2, NFATC2IP, NFIA, NGEF, NHERF1, NHS, NHSL1, NHSL2, NHSL3, NIBAN1, NIFK, NKTR, NKX2-3, NOP56, NOP58, NOS3, NPM1, NR3C1, NRIP1, NSUN2, NSUN5, NUCB1, NUFIP2, NUMA1, NUP153, NUP188, NUP210, NUP214, NUP88, NUP98, OPTN, ORAI1, OSBPL10, OSBPL11, OSBPL3, OSBPL9, OTC, OTOP3, OTUD4, OTUD5, PABIR2, PAG1, PAK1, PAK2, PALLD, PALM2AKAP2, PALM3, PARD3B, PARP10, PARP4, PARVA, PATL1, PBRM1, PCK1, PCK2, PCM1, PCSK5, PCYT1A, PDCD4, PDHA1, PDLIM2, PDLIM4, PDLIM7, PDS5B, PDX1, PEA15, PEAR1, PEBP1, PEPD, PER2, PFKFB2, PGK1, PGLS, PGM1, PGM2L1, PGRMC2, PHACTR2, PHACTR4, PHC3, PHETA1, PHF12, PHF2, PHF3, PHF8, PHKA2, PHKB, PHLDB1, PHLDB2, PHRF1, PI4K2A, PI4KB, PIEZO1, PIK3C2A, PKN1, PKN3, PKP2, PKP3, PKP4, PLCB3, PLD1, PLEC, PLEKHA1, PLEKHA4, PLEKHA5, PLEKHA6, PLEKHA7, PLEKHF2, PLEKHG1, PLEKHG3, PLIN3, PLPBP, PLXDC2, PML, PNN, POF1B, POLA1, POLR2A, POM121C, POTEE, PPAN-P2RY11, PPFIBP1, PPIG, PPIP5K1, PPL, PPP1CA, PPP1CB, PPP1R12A, PPP1R12B, PPP1R12C, PPP1R13L, PPP1R18, PPP1R1A, PPP1R3G, PPP1R9B, PPP4R3A, PRAG1, PRAM1, PRDM16, PRKAA2, PRKAR2A, PRKAR2B, PRKCB, PRKCD, PRKCG, PRKCI, PRKD1, PRKD2, PRKG2, PRKRA, PROSER1, PROSER2, PRP4K, PRPF40A, PRPH, PRR12, PRR5, PRR5-ARHGAP8, PRR5L, PRRC2A, PRRC2B, PRRC2C, PSEN1, PSEN2, PSMA5, PSMD2, PSRC1, PTGES3, PTK2, PTK2B, PTPN12, PTPN14, PTPN22, PTTG2, PWP1, PXN, R3HDM1, RAB11FIP4, RAB25, RAB3GAP1, RAB3IL1, RAB7A, RAF1, RAI1, RAI14, RALBP1, RALGAPA1, RALGAPA2, RAMAC, RANBP10, RANBP2, RAP1GAP2, RAPGEF1, RASAL2, RASAL3, RASIP1, RAVER1, RB1, RBBP6, RBBP8, RBBP8NL, RBL2, RBM12, RBM14, RBM15, RBM15B, RBM33, RBM4, RC3H1, RCC1, RCSD1, REEP4, RELCH, RERE, RGS3, RHBDD1, RHBDF1, RHPN2, RICTOR, RIN1, RIPK2, RIPOR1, RNF31, RPL12, RPL18A, RPLP1, RPRD2, RPS13, RPS16, RPS2, RPS27, RPS4X, RPS6KA1, RPS6KA3, RPS6KB2, RPTOR, RPUSD2, RRAS2, RRBP1, RRP1B, RSF1, RSL1D1, RTN4, RUNX1, RUNX1T1, RUNX3, S100A6, S100A9, SACK1B, SACK1E, SACK1H, SAMHD1, SAP130, SASH1, SBF1, SCAF1, SCAF11, SCARF2, SCG2, SCN7A, SEC16A, SEC16B, SELENON, SEMA4B, SENP7, SERBP1, SET, SETD2, SF1, SF3B1, SF3B2, SGCD, SH2D3A, SH3BP1, SH3BP2, SH3BP4, SH3BP5L, SH3GL1, SH3KBP1, SH3PXD2A, SH3RF2, SHROOM1, SHROOM3, SHTN1, SIK3, SIPA1L1, SIPA1L3, SKIC2, SLA, SLAIN2, SLC35B2, SLC43A2, SLC4A1, SLC4A4, SLC4A7, SLC6A19, SLC9A1, SLC9A3, SLCO2B1, SMAD9, SMARCA2, SMARCC1, SMC5, SMG7, SMIM24, SMPD3, SMTN, SNAPIN, SNTA1, SNTB2, SNX2, SNX27, SORBS1, SORBS2, SOS1, SOWAHA, SOWAHB, SOX6, SP100, SPEN, SPHK2, SPINDOC, SPN, SPTAN1, SPTB, SPTBN1, SQSTM1, SRCIN1, SRGAP1, SRP72, SRPK2, SRRM1, SRRM2, SRSF2, SSBP3, STAT2, STAU2, STBD1, STIM1, STK10, STK11IP, STK17B, STK26, STK38L, STMN1, STUB1, STX7, STXBP1, SUCO, SUMO1, SUPT5H, SUPV3L1, SVIL, SYBU, SYK, SYNC, SYNE2, SYNGR2, SYNM, SYNPO, SYNPO2, SYTL1, TACC1, TACC2, TAGLN, TALDO1, TAMALIN, TANC2, TANK, TASOR, TASOR2, TAX1BP1, TBC1D10A, TBC1D15, TBC1D5, TBC1D9B, TBX2, TC2N, TCOF1, TDRD7, TERF2IP, TESK1, TESK2, TFAP4, TFDP1, TGFB1I1, THOC2, THRAP3, THUMPD1, TIAM2, TJP1, TJP2, TK1, TLK2, TLN1, TMC5, TMCC1, TMEM134, TMEM163, TMEM230, TMEM245, TMEM40, TMSB4X, TMX1, TNC, TNIK, TNRC18, TNS1, TNS2, TOM1, TOM1L1, TOP2A, TOPORS, TOX4, TP53BP1, TP53BP2, TPD52, TPPP, TPX2, TRAF2, TRAP1, TRIM28, TRIM36, TRIO, TRIP10, TRIP11, TRIP6, TSLIG2, TTLL12, TUBA1C, TXLNA, U2SURP, UBA1, UBAP1, UBAP2L, UBB, UBE2J1, UBN2, UFD1, UHMK1, ULK1, UNC13D, UNC5CL, URI1, USP10, USP54, USP6NL, VAV2, VCAN, VCL, VDAC1, VIL1, VIM, WAC, WASHC2A, WIPF2, WNK1, WNK2, WRAP53, XRN2, YAP1, YBX1, YEATS2, YWHAZ, ZBED6, ZC3H11A, ZC3H12A, ZC3H13, ZC3H14, ZC3H4, ZC3HAV1, ZC3HC1, ZDHHC5, ZFC3H1, ZFP36L2, ZFR, ZHX3, ZMYM2, ZMYM3, ZMYND8, ZNF106, ZNF185, ZNF219, ZNF280C, ZNF280D, ZNF318, ZNF639, ZNF652, ZNF687, ZNF740, ZNF768, ZNF827, ZNF830, ZRANB2, ZYX, ZZEF1

Column: 41421_2024_742_MOESM3_ESM.xlsx-Supplenebtary_Table_3c-Supplenebtary_Table_3c_Lists_of_DEPs_in_one_of_the_four_histological_subtypes
Genes (2131): A1BG, A2M, AAR2, AATF, ABCA8, ABCB1, ABCB9, ABCC10, ABCC11, ABHD11, ABHD16A, ABHD17A, ABHD17B, ABHD8, ABI2, ABI3, ABI3BP, ABLIM1, ABO, ABRACL, ABRAXAS2, ACAA1, ACAD10, ACAP2, ACE, ACOT11, ACOT8, ACOT9, ACOX2, ACSL5, ACSS2, ACSS3, ACTA1, ACTBL2, ACTL6B, ACTN3, ACTRT3, ACVR1B, ACVRL1, ADAMDEC1, ADAMTS4, ADARB2, ADGRG7, ADH5, ADH6, ADI1, ADNP, ADO, ADPGK, ADPRH, ADRA2A, AEBP1, AFAP1L2, AFDN, AFM, AFTPH, AGAP1, AGFG2, AGMAT, AGPAT1, AGRN, AGT, AHDC1, AHNAK2, AIF1L, AIMP1, AIMP2, AK2, AKAP12, AKAP13, AKR1E2, AKT3, ALB, ALDH18A1, ALDH1B1, ALDH1L2, ALDH3B1, ALDOA, ALG11, ALG12, ALKBH2, ALKBH7, ALOX15B, ALOX5, ALYREF, AMACR, AMBP, AMDHD2, ANAPC13, ANK2, ANKRD26, ANKRD29, ANKRD44, ANKRD45, ANKRD49, ANKRD65, ANKS1B, ANKS4B, ANO1, ANO7, ANTKMT, ANTXR2, ANXA1, ANXA11, ANXA2, ANXA3, ANXA4, ANXA5, ANXA6, ANXA9, AOC1, AOC3, AOX1, AP1S1, AP1S3, AP2A1, AP5B1, APBB2, APCS, APOB, APOBEC3D, APOBEC3G, APOE, APTX, AQP2, AQR, ARAF, ARAP1, AREL1, ARHGAP1, ARHGAP25, ARHGDIB, ARHGEF10, ARHGEF10L, ARHGEF12, ARHGEF16, ARHGEF5, ARHGEF6, ARMC1, ARMCX1, ASB9, ASF1B, ASL, ASNSD1, ASPA, ASPDH, ASPN, ASPNAT, ASS1, ATF3, ATL1, ATOSA, ATP10B, ATP11B, ATP1A1, ATP23, ATP2B4, ATP5F1D, ATP5PO, ATP6V1H, ATPAF2, ATXN7L2, ATXN7L3B, AURKAIP1, AURKB, AVL9, AXL, AZI2, B3GNT8, B4GALT1, BAG6, BAIAP2L2, BAZ1B, BCAM, BCL11A, BCL2, BCL2L13, BCL2L14, BCL2L15, BCL2L2, BCLAF1, BDH1, BGN, BLVRA, BMF, BOLA1, BOP1, BPHL, BPIFA3, BPIFB4, BPNT1, BPTF, BRCC3, BRD2, BRK1, BRMS1, BRPF1, BTF3, BTN3A3, BZW2, C10orf62, C10orf71, C14orf119, C15orf61, C16orf46, C19orf33, C19orf53, C1QA, C1QBP, C1QTNF7, C1R, C1S, C1orf167, C1orf198, C1orf35, C2, C20orf144, C2orf69, C2orf72, C3, C5, C8A, C8B, C8orf33, CA13, CA2, CA6, CACNA2D1, CAD, CADPS, CALB2, CALML4, CALU, CAMK2B, CAMK4, CAMKV, CAMTA2, CANT1, CANX, CAPN15, CAPN2, CARD9, CARHSP1, CARM1, CARMIL1, CARNMT1, CARNS1, CASK, CASP1, CASP10, CATSPER2, CAVIN1, CBR4, CCDC116, CCDC124, CCDC127, CCDC175, CCDC178, CCDC40, CCDC47, CCDC88B, CCDC88C, CCDC90B, CCL19, CCL24, CCNA2, CCNB3, CCND2, CCNT2, CCPG1, CCS, CD109, CD14, CD163, CD163L1, CD27, CD276, CD2BP2, CD300LG, CD34, CD46, CD53, CD55, CD84, CDC73, CDCA2, CDCA8, CDH1, CDH13, CDH17, CDH5, CDK5, CDKAL1, CDKN1A, CDT1, CDX1, CDX2, CEACAM5, CELSR1, CEMIP2, CENPM, CEP55, CEP76, CERS5, CERS6, CES2, CES3, CFAP57, CFAP70, CFB, CFD, CFDP1, CFI, CFL1, CGN, CHAF1A, CHAF1B, CHCHD5, CHD4, CHD7, CHD9, CHDH, CHEK2, CHERP, CHMP2B, CHMP7, CHP2, CHRNE, CHST14, CHST4, CHST5, CIAO3, CIMIP2A, CINP, CIP2A, CISD3, CKS2, CLASP2, CLC, CLCN6, CLDN1, CLDN12, CLDN3, CLEC3B, CLEC4F, CLIC2, CLIC3, CLIC4, CLK1, CLNS1A, CLP1, CLPP, CLPX, CLTA, CLU, CLUH, CMA1, CMAS, CMC2, CNDP1, CNKSR1, CNKSR3, CNOT2, CNOT4, CNPY4, CNRIP1, CNTFR, CNTN1, COA4, COG1, COG7, COL14A1, COL15A1, COL17A1, COL18A1, COL1A1, COL1A2, COL4A2, COL5A1, COL6A1, COL6A2, COL6A3, COL6A6, COL8A1, COLEC11, COLGALT1, COLGALT2, COMMD3, COMMD6, COMP, COPS4, COPS7A, COQ4, COQ5, COQ7, COQ8A, COQ9, CORO1A, COTL1, COX15, COX16, COX5A, COX6A1, COX7A2, COX8A, COXFA4L3, CPA1, CPA3, CPB1, CPN2, CPNE2, CPNE8, CPOX, CPQ, CPS1, CPVL, CPXM1, CRAT, CRELD1, CRIP2, CRLF3, CRYBB2, CRYBG2, CRYL1, CSNK2B, CSPG4, CTBP2, CTDSP1, CTHRC1, CTNNB1, CTNNBIP1, CTSC, CTSD, CTSL, CTSO, CTSZ, CTU1, CUBN, CUL4A, CUL5, CXCL10, CYB5B, CYB5D2, CYB5R2, CYB5R3, CYBRD1, CYC1, CYCS, CYP26B1, CYP26C1, CYP4F12, CYP4F2, CYP7B1, D2HGDH, DACH1, DARS2, DBN1, DBP, DCAF13, DCBLD2, DCHS2, DCK, DCLK1, DCLRE1C, DCN, DCP1A, DCTN2, DCTPP1, DCUN1D3, DCUN1D5, DDC, DDX10, DDX18, DDX21, DDX24, DDX31, DDX39A, DDX3X, DDX49, DDX6, DECR1, DECR2, DEFA6, DEK, DENND1C, DENND5B, DGLUCY, DHFR, DHODH, DHRS11, DIAPH2, DIMT1, DIPK2A, DIS3, DIS3L2, DKC1, DLG2, DLGAP4, DLST, DMAC2L, DMBT1, DMD, DNAAF5, DNAJB2, DNAJC10, DNAJC13, DNAJC15, DNAJC19, DNAJC30, DNASE1L1, DNM1L, DNMT1, DNTTIP2, DOCK7, DOCK9, DOHH, DOP1B, DPH6, DPM3, DPP8, DPP9, DPT, DPYD, DPYSL2, DPYSL3, DR1, DRC10, DROSHA, DSC2, DSCC1, DSEL, DSG2, DSG3, DSP, DSPP, DST, DTD1, DUOXA2, DUS2, DUS3L, DUSP16, DUSP6, DUSP8, DVL2, DYNLRB1, DZANK1, ECE2, ECHDC3, ECHS1, ECPAS, EDC4, EEPD1, EFEMP1, EFHC2, EIF2D, EIF2S3, EIF3D, EIPR1, ELAC1, ELAC2, ELAVL1, EMC10, EMG1, EMILIN1, EML3, ENG, EPB41L2, EPB41L4B, EPC2, EPCAM, EPG5, EPHA3, EPHA6, EPHB1, EPHB2, EPHX1, EPHX2, EPM2AIP1, EPS8L1, EPS8L3, EPX, ERCC5, ERI1, ERMARD, ESCO1, ESF1, ESPN, ESRP2, ESRRA, ETF1, ETHE1, ETNK2, EVI2B, EVPL, EWSR1, EXO5, EXOC6B, EXOC8, EXOSC10, EXOSC2, EXOSC3, EZH2, EZR, F13A1, F3, FABP1, FABP2, FABP3, FADS3, FAH, FAM133B, FAM161A, FAM162A, FAM184B, FAM186B, FAM221A, FAM227A, FAM234A, FAM32A, FAM3D, FAM81A, FAP, FAR2, FARP1, FARP2, FARS2, FARSA, FASN, FASTKD4, FAT1, FATE1, FAXC, FBF1, FBH1, FBLN1, FBLN5, FBXL18, FBXL6, FBXO31, FBXO4, FBXW7, FCGBP, FCGR1A, FCSK, FDX2, FERMT1, FERMT2, FGFR4, FH, FKBP2, FKBP5, FKBP7, FKBP8, FMNL1, FMNL2, FMNL3, FMO1, FMOD, FNIP1, FOXP3, FOXQ1, FPR1, FRA10AC1, FRAS1, FRMPD1, FRY, FSD1, FTH1, FTL, FTSJ3, FUCA1, FUNDC1, FUNDC2, FUOM, FUT2, FUT3, FYN, FYTTD1, G3BP2, GAB2, GABARAP, GABPB2, GADD45GIP1, GAL3ST4, GALC, GALE, GALNT8, GAMT, GAS7, GATB, GATC, GATM, GBA2, GCKR, GCNT1, GDA, GDF15, GDI1, GDPD3, GEMIN4, GFRA1, GFUS, GGT5, GIGYF2, GIMAP1, GIMAP4, GINS1, GINS4, GIPC1, GIPC2, GLCE, GLDC, GLIS2, GLOD4, GLYCTK, GLYR1, GMDS, GMPS, GNA15, GNAI2, GNAQ, GNE, GNG2, GNL3L, GNPDA1, GOLGA1, GOLGA3, GOLGA5, GOLGA7B, GON4L, GORASP2, GP1BA, GP9, GPA33, GPALPP1, GPATCH4, GPC1, GPC4, GPC6, GPHN, GPX2, GPX3, GPX8, GREB1, GRIN2D, GRIN3A, GRM2, GRM4, GRSF1, GRTP1, GSDMA, GSDME, GSE1, GSK3B, GSKIP, GSN, GSS, GSTK1, GSTM5, GSTZ1, GTF2F1, GTF2H4, GTF2I, GTF3C2, GTF3C3, GTPBP1, GTPBP10, GTPBP3, GTPBP4, GUCY2C, GYPA, H1-1, H1-2, H1-4, H1-5, H6PD, HABP4, HADH, HAPLN3, HAPSTR1, HARS1, HARS2, HAS1, HAS3, HASPIN, HAT1, HAUS2, HAUS3, HAUS6, HCCS, HDAC2, HDGFL3, HDHD3, HDHD5, HEATR3, HEBP1, HELLS, HEMGN, HEPH, HERC6, HHLA2, HINT1, HINT2, HIP1, HK1, HMBOX1, HMCES, HMCN2, HMGB4, HMGCS2, HMGN4, HNF1A, HNF4A, HNF4G, HNRNPH1, HNRNPH2, HNRNPK, HNRNPL, HNRNPM, HNRNPU, HPCAL1, HPGDS, HPS1, HSD11B1, HSD11B2, HSD17B10, HSD17B4, HSF1, HSPA12A, HSPA14, HSPB1, HSPG2, HTT, ICAM1, ICOSLG, IDH2, IDH3A, IDH3B, IDO1, IFI30, IFI44, IFI44L, IFIH1, IFNAR1, IFNGR1, IFT43, IGFBP1, IGFBP2, IGFBP7, IGLL5, IGSF8, IL18, IL1RAP, IL31RA, IL4R, ILK, IMMP2L, IMP4, INA, INHBC, INO80B, INO80E, INTS14, IPMK, IPO11, IPO9, IQCB1, IRAG1, IRAK2, IRAK3, IRF2BP2, IRF4, IRF8, IRF9, IRS4, ISCA2, ISG20L2, ISYNA1, ITGA1, ITGA3, ITGA6, ITGA9, ITGAM, ITGAX, ITGB3, ITGB4, ITGB6, ITIH1, ITIH2, ITIH3, ITIH4, ITM2C, ITPA, IVNS1ABP, IYD, JMJD1C, JMJD4, JUP, KANK2, KAT6A, KAT8, KCNF1, KCNG1, KCNJ14, KCNN2, KCTD12, KCTD3, KCTD5, KDM1A, KDM5B, KDM5C, KGD4, KHNYN, KHSRP, KIAA0040, KIAA0319L, KIAA1217, KIAA1755, KIF1C, KIF22, KIF4A, KIF5C, KIF9, KIFC3, KIN, KIRREL3, KLB, KLF1, KLF16, KLHDC10, KLHL21, KLHL32, KLHL42, KLK12, KLK3, KMT2D, KMT5A, KNG1, KPNA2, KREMEN2, KRT10, KRT15, KRT16, KRT17, KRT18, KRT20, KRT26, KRT4, KRT7, KRT71, KRT8, KRT85, KRT86, KSR2, KYAT3, KYNU, L1CAM, L2HGDH, L3HYPDH, LAMA2, LAMA3, LAMA5, LAMB2, LAMC1, LAMC2, LAP3, LARP1B, LBP, LBR, LCA5, LCP2, LDHB, LDLR, LEMD2, LGALS2, LGALS3, LGALS4, LIAS, LIN7C, LIPE, LIPG, LLGL2, LMCD1, LMF1, LMNB1, LMOD1, LNPEP, LNX1, LPCAT1, LPL, LPP, LRATD1, LRCH1, LRIG1, LRP1, LRP11, LRP4, LRPPRC, LRRC1, LRRC15, LRRC19, LRRC40, LRRC47, LRRC75A, LRRIQ1, LRRN1, LRWD1, LSAMP, LSM12, LSM14A, LSM14B, LSM2, LSM5, LTBP1, LTBP2, LUM, LXN, LYAR, LYPD8, LYRM4, LYRM7, M6PR, MACC1, MAD2L1, MAGI2, MAGOH, MAL2, MANBA, MAP1B, MAP2K6, MAP2K7, MAP3K3, MAP3K5, MAP3K6, MAP4, MAP7D1, MAPK8IP2, MAPKAPK3, MAPT, MARCKS, MARS2, MARVELD2, MARVELD3, MAST3, MATN2, MAVS, MBD1, MBD4, MBOAT7, MCAM, MCM3, MCM4, MCM5, MCM7, MCRIP2, MCU, MCUR1, MDC1, MDH2, MED30, MEP1A, MEPCE, METRNL, METTL1, METTL16, METTL25, MFF, MFGE8, MGAM, MGAT5, MGST1, MICAL3, MICOS13, MICU1, MIEF1, MIIP, MINDY2, MIPEP, MISP, MIX23, MLEC, MLH3, MLLT10, MLPH, MMAA, MMP2, MMP7, MMRN2, MOCS3, MOGAT2, MON1A, MOSPD3, MOXD1, MPHOSPH10, MPHOSPH8, MPP4, MRAS, MRC1, MRC2, MRI1, MRM3, MROH2A, MRPL11, MRPL13, MRPL14, MRPL15, MRPL16, MRPL17, MRPL19, MRPL20, MRPL22, MRPL23, MRPL24, MRPL27, MRPL28, MRPL3, MRPL30, MRPL33, MRPL38, MRPL39, MRPL4, MRPL40, MRPL41, MRPL44, MRPL50, MRPL51, MRPL53, MRPL55, MRPL57, MRPL58, MRPL9, MRPS10, MRPS21, MRPS25, MRPS26, MRPS28, MRPS31, MRPS6, MRRF, MSANTD3, MSH2, MSI1, MSLN, MSMO1, MSN, MSR1, MSX2, MT-ATP6, MT-ATP8, MT-CO2, MT-CYB, MT-ND1, MTA1, MTA3, MTCH2, MTG1, MTG2, MTHFD1, MTHFSD, MTIF3, MTM1, MTMR14, MTMR2, MTMR9, MTREX, MTRF1, MTRF1L, MUC13, MUC17, MUC2, MUC3A, MVK, MX2, MXRA8, MYBBP1A, MYBPC1, MYDGF, MYEF2, MYH10, MYH11, MYH14, MYL12B, MYO1A, MYO1C, MYO5B, MYO6, MYO7B, MYORG, MYRF, NAA10, NAA16, NAA30, NADK2, NAGK, NAIP, NARS1, NATD1, NBEAL2, NBR1, NCAPH2, NCDN, NCEH1, NCF4, NCKAP1L, NCKIPSD, NCOA4, NCOR1, NCS1, NDRG1, NDUFA2, NDUFA3, NDUFAB1, NDUFAF5, NDUFB11, NDUFB2, NDUFB4, NDUFB6, NDUFB7, NDUFB9, NDUFS1, NDUFS2, NDUFS7, NEDD4, NEGR1, NEK3, NEK6, NES, NFATC2IP, NFE2L1, NFIA, NFKBIB, NFKBIE, NFKBIL1, NFYA, NGDN, NGEF, NGLY1, NGRN, NHEJ1, NIBAN1, NID1, NID2, NIP7, NKAP, NKTR, NLGN2, NLRP1, NLRP6, NME2, NMNAT1, NMNAT3, NOB1, NOC4L, NOL10, NOL6, NOP10, NOP14, NOP16, NOP2, NOP9, NOS1AP, NOS2, NOTCH1, NOXO1, NPEPPS, NPHP4, NR1H4, NR2F2, NR2F6, NRM, NRP2, NSA2, NSFL1C, NSMCE4A, NSUN2, NSUN5, NT5C2, NTHL1, NTM, NTPCR, NUB1, NUBPL, NUDT14, NUDT21, NUDT5, NUDT8, NUMB, NUP133, NUP214, NUP35, NUP54, NUP58, NUP62, NUP98, NUSAP1, NUTF2, NXN, NXT1, NXT2, OAS2, OFD1, OGDH, OGFOD1, OGN, OLFM1, OLFML1, OLFML3, OMD, OPLAH, OPTN, OR52N5, OR6C75, OR7D2, OR9G4, ORC1, ORC4, ORM1, ORM2, OSBPL1A, OSBPL2, OSBPL5, OSBPL9, OSGEP, OSTM1, OVCA2, OXCT2, P2RX6, P2RX7, P3H3, PA2G4, PACS1, PACSIN1, PAGE5, PAK1IP1, PALM3, PANK1, PAPPA, PARD3B, PARK7, PARP1, PARS2, PARVA, PATL1, PATL2, PATZ1, PAWR, PAXIP1, PAXX, PBK, PBX3, PBXIP1, PCBP1, PCBP2, PCCB, PCDH7, PCK1, PCK2, PCLAF, PCNA, PCOLCE, PCYOX1, PDCD11, PDE12, PDGFRB, PDIA2, PDK3, PDLIM1, PDP1, PDP2, PDSS2, PDXDC1, PDXP, PDZD8, PEG3, PELI1, PELI3, PELP1, PES1, PET117, PEX16, PEX7, PFAS, PFKFB2, PFKFB3, PFKFB4, PFN2, PGAM4, PGAM5, PGAP1, PGGHG, PHF14, PHF3, PHGDH, PHLDB1, PHLPP2, PHOSPHO2, PHYHD1, PIAS2, PIAS4, PIF1, PIGO, PIGR, PIK3CA, PIK3CD, PIK3R6, PIN1, PISD, PITPNM2, PITX1, PJA2, PKN1, PKP2, PLA2G4F, PLAC9, PLAT, PLCB3, PLCH2, PLCXD2, PLEC, PLEK, PLEK2, PLEKHA4, PLEKHJ1, PLEKHM2, PLS3, PLTP, PLXNB2, PLXNC1, PML, PMPCA, PMPCB, PMVK, PNO1, PODN, POF1B, POFUT2, POFUT4, POGZ, POLA2, POLD1, POLDIP2, POLDIP3, POLR1A, POLR1B, POLR1D, POLR1G, POLR2A, POLR2D, POLR2F, POLR2I, POLR2L, POM121, POP7, POR, POSTN, PPFIA3, PPID, PPIP5K1, PPL, PPM1L, PPME1, PPP1R11, PPP1R12C, PPP1R1B, PPP1R42, PPP1R7, PPP2R1B, PPP2R5A, PPP3R1, PPP4R2, PPP6C, PPP6R3, PRAP1, PRC1, PRDX1, PRDX6, PRELP, PREP, PREX1, PRG2, PRIMPOL, PRKACA, PRKACB, PRKAR1A, PRKAR2A, PRKCI, PRKCQ, PRKCSH, PRKD1, PRKG1, PRKRIP1, PRMT9, PROM2, PRORP, PROX1, PRPF19, PRPF39, PRPF4, PRPH, PRPS2, PRSS1, PRUNE1, PRUNE2, PRXL2A, PSCA, PSMA5, PSMB2, PSMB3, PSMB7, PSMB9, PSMD2, PSMG2, PSPC1, PSTPIP2, PTBP3, PTCD3, PTGES2, PTGIS, PTGR2, PTH, PTK6, PTPA, PTPN3, PTPN5, PTPN7, PTPRC, PTPRCAP, PTPRK, PTPRM, PTPRS, PTS, PUF60, PUM3, PUS1, PUS3, PWP2, PYGB, PYGL, PYM1, QPRT, QRSL1, QSER1, QSOX1, QTRT1, QTRT2, RAB11FIP2, RAB11FIP3, RAB11FIP5, RAB12, RAB19, RAB20, RAB22A, RAB23, RAB25, RAB27B, RAB31, RAB34, RAB3IL1, RACK1, RAD23B, RAD51, RAE1, RALGAPB, RALY, RANBP17, RANBP2, RANBP3, RAP1GDS1, RAP2B, RAP2C, RARRES2, RASSF1, RASSF2, RASSF3, RAVER1, RAVER2, RAX, RBBP8NL, RBM10, RBM28, RBM34, RBM38, RBP1, RCN3, RDH10, RECK, REEP6, REPIN1, REPS2, RFWD3, RGMB, RGN, RGPD4, RGS19, RICTOR, RIDA, RIF1, RIGI, RILP, RILPL1, RIPK3, RLBP1, RMI2, RNASE3, RNASE4, RNASEH2B, RNF103, RNF114, RNF126, RNF14, RNF145, RNF2, RNPC3, RNPS1, ROBO2, ROMO1, RPA3, RPF1, RPF2, RPL14, RPL23A, RPL28, RPL30, RPL34, RPL35, RPL37, RPL37A, RPL38, RPL7L1, RPL8, RPLP0, RPP30, RPRD1A, RPRD1B, RPS13, RPS15A, RPS21, RPS23, RPS5, RPS8, RPSA, RRAGA, RRAS, RRM1, RRM2, RRN3, RRP15, RSL1D1, RTCB, RTF1, RTKN, RTN1, RTN4, RTN4IP1, S100A14, S100A2, S100A4, S100B, S100P, S1PR3, SAA1, SACK1B, SACK1D, SACK1H, SAFB2, SAMD1, SAMD13, SAMD8, SAMD9L, SAMHD1, SAMM50, SARDH, SASH3, SAT2, SATL1, SCAF8, SCARB1, SCARF2, SCEL, SCN11A, SCN2A, SCNN1D, SCPEP1, SCRIB, SCRN1, SDAD1, SDC3, SDHAF2, SDHAF3, SDHC, SDK2, SDSL, SEC11A, SEC16A, SEC61B, SECTM1, SELENBP1, SEMA3B, SEMA3F, SENP1, SENP8, SEPSECS, SERINC5, SERPINA1, SERPINA3, SERPINA4, SERPINA5, SERPINB1, SERPINB2, SERPINB6, SERPIND1, SERPINF1, SERPING1, SF3A1, SFRP2, SFXN3, SGCD, SGK1, SGTA, SH2D1A, SH2D1B, SH2D2A, SH2D4A, SH3YL1, SHFL, SHPK, SI, SIAE, SIGMAR1, SINHCAF, SIRAL1, SKA2, SKA3, SKP2, SLC11A2, SLC12A2, SLC12A7, SLC12A9, SLC17A4, SLC1A3, SLC1A5, SLC22A6, SLC24A1, SLC25A10, SLC25A12, SLC25A21, SLC25A4, SLC25A5, SLC27A2, SLC35A3, SLC35B1, SLC38A1, SLC39A6, SLC39A7, SLC52A3, SLC60A2, SLC6A1, SLC75A1, SLC7A1, SLC9A3, SLC9A4, SLCO6A1, SLFN5, SLIT2, SMARCA4, SMARCAD1, SMARCD1, SMC2, SMC5, SMIM13, SMPDL3A, SMTN, SNAPC5, SNCG, SNIP1, SNRNP27, SNRNP35, SNRNP40, SNRPA, SNTB2, SNW1, SNX1, SNX2, SOD3, SORD, SORT1, SOWAHD, SP9, SPA17, SPAG1, SPARC, SPATA20, SPC24, SPC25, SPG21, SPHK2, SPINK6, SPMAP2L, SPNS3, SPOUT1, SPPL2A, SPR, SPRED1, SPRY2, SPRYD4, SPSB3, SPTBN4, SQOR, SRFBP1, SRPK1, SRPX, SRRM2, SRRT, SRSF11, SRSF5, SRSF6, SSC5D, ST14, ST3GAL5, STAB1, STAG1, STAP2, STARD5, STAU2, STIM1, STING1, STK26, STK3, STK38, STK4, STOM, STOML2, STS, STX1A, STX7, STXBP6, SUCLG2, SUDS3, SUGT1, SUPT16H, SURF1, SURF6, SUSD2, SVIP, SYBU, SYK, SYNCRIP, SYNE3, SYNPO, SYTL1, TACC2, TACC3, TACO1, TACSTD2, TAF12, TAF5L, TAF6, TAGLN2, TANC1, TANGO6, TBC1D13, TBC1D9B, TBCEL, TBPL1, TCEA3, TCF20, TCIRG1, TCOF1, TDG, TDP2, TEKT4, TF, TFB1M, TFEB, TFPT, TFRC, TG, TGFB1, TGM2, TH, THBS1, THOC1, THOP1, THRAP3, THY1, TIA1, TIFA, TIGD5, TIMCC, TIMELESS, TIMM10B, TIMM21, TIMM23, TIMM8A, TIMM8B, TIMMDC1, TIMP2, TIPIN, TJAP1, TJP2, TLCD3B, TLL2, TLN1, TLR7, TM4SF1, TM6SF1, TMC3, TMCO1, TMCO6, TMED9, TMEM106B, TMEM115, TMEM161B, TMEM201, TMEM230, TMEM43, TMEM45B, TMOD3, TMPRSS2, TMX3, TNFAIP2, TNFSF15, TNIK, TNRC6B, TNS2, TNXB, TOB1, TOGARAM2, TOM1, TOM1L2, TOMM40, TOMM70, TOP1, TOP2B, TOP3A, TOP3B, TOR1AIP1, TOR2A, TOR4A, TPCN1, TPMT, TPPP3, TPSG1, TRA2B, TRABD, TRAF1, TRAF4, TRAM2, TRAPPC4, TRAPPC6B, TRIM15, TRIM2, TRIM21, TRIM58, TRIP12, TRMT10C, TRMT61A, TRMT9B, TRMU, TRPM8, TRUB2, TSC22D1, TSLIG1, TSLIG3C, TSPAN14, TSPYL1, TST, TTC1, TTC19, TTC9C, TTLL2, TUBB4A, TUBB4B, TUBB6, TUBB8, TUT7, TXN, TXNDC11, TXNDC17, TYK2, TYMP, TYROBP, U2AF1, U2SURP, UACA, UBA1, UBA7, UBAC2, UBE2G2, UBE2O, UBE2Q1, UBL3, UBQLN2, UBQLN4, UBR5, UBXN6, UBXN7, UCHL1, UGP2, UNC119B, UNC13D, UNG, UPF1, UPK1B, UQCC2, UQCR11, UQCRC1, UQCRC2, UQCRFS1, UQCRQ, URB1, URB2, URGCP, UROD, USF2, USH1C, USP10, USP11, USP13, USP19, USP30, USP36, USP39, USP6NL, UTP14A, UTP14C, UTP18, UTP25, UTP4, UTP6, UTRN, UTS2R, UXS1, VAMP2, VANGL1, VAT1, VCAM1, VCAN, VCL, VCP, VDAC1, VDR, VGLL4, VIL1, VIM, VPS29, VPS37C, VPS41, VPS72, VSIG1, VSIG10, VTN, VWA1, VWA2, WARS2, WASF2, WBP11, WBP4, WDFY4, WDR12, WDR18, WDR3, WDR33, WDR43, WDR46, WDR48, WDR54, WDR7, WDR82, WDR91, WIPF2, WIZ, WNK2, WNK4, WNT7B, WWP2, XAF1, XPNPEP1, XPNPEP2, XTBD1, YARS2, YBX1, YBX2, YBX3, YEATS2, YEATS4, YIPF3, YIPF5, YME1L1, YTHDC2, YWHAB, YWHAQ, YWHAZ, ZBTB35, ZBTB40, ZC3H7A, ZCCHC10, ZDHHC2, ZDHHC3, ZDHHC7, ZFP36, ZFPM1, ZFYVE16, ZFYVE28, ZMYND11, ZNF195, ZNF251, ZNF280C, ZNF292, ZNF326, ZNF346, ZNF391, ZNF426, ZNF454, ZNF471, ZNF496, ZNF503, ZNF511, ZNF512B, ZNF516, ZNF557, ZNF622, ZNF655, ZNF668, ZNF74, ZNF8, ZNF800, ZNF878, ZWILCH, ZWINT, ZYG11A

Column: 41421_2024_742_MOESM3_ESM.xlsx-Supplenebtary_Table_3f-Symbol
Genes (35): ADA, ADAM9, ALG10, ARF5, ARSD, C10orf88, C2orf69, CCDC166, CENPO, CRK, CXCL6, EPHA2, GNPTAB, ITGA5, JAM3, LIF, NDUFA2, NDUFS6, PAIP2, PALB2, PCBP1, PHYHD1, PIEZO1, PKHD1L1, PRKCI, PTK2, RAP1A, RNF19A, RPL14, RSF1, SUGP1, SWAP70, TELO2, USP24, WNK1

Column: 41421_2024_742_MOESM4_ESM.xlsx-Supplenebtary_Table_4c-Supplenebtary_Table_4c_Lists_of_differential_kinase_activity_in_one_of_the_three_proteomic_clusters
Genes (65): ABL1, ARAF, BCKDK, BMX, BTK, CAMK2A, CDK1, CDK2, CHEK2, CSNK1A1, CSNK1D, CSNK1G2, CSNK1G3, CSNK2A1, DAPK2, DAPK3, EGFR, EPHA1, EPHA2, EPHA3, EPHA4, EPHA5, EPHA6, EPHA7, EPHB1, EPHB2, GSK3B, HIPK2, ITK, KIT, MAP2K1, MAP2K2, MAP2K7, MAPK1, MAPK14, MAPK3, MAPK7, MAPK9, MAPKAPK2, MOK, MST1, MTOR, NEK2, PAK1, PAK5, PDGFRB, PDK1, PDK2, PLK4, PRKAA1, PRKAA2, PRKCA, PRKCZ, PRKD3, PRKDC, PRKG2, PTK6, RAF1, RPS6KA2, RPS6KA3, SGK1, STK11, STK25, TEC, TXK
